Paper: PMC10291144
Gene lists read by software from the paper's tables and supplementary files (Rummagene). Names were converted to human gene symbols, whatever the organism studied; row order is not kept.

Column: Table_1.xlsx-CrossDome_mapped_All_queries-gene_donor; Table_3.xlsx-result_with_comparison-gene_donor
Caption: antigens: MAGEA3 (27, 41, 69, 70), NY-ESO-1 (69), TMEM161A (71) and AFP (72) ( **Supplementary Table 1**)  Additional information on the 16 validated off target toxicity cases, involving 4 well-known tumor-associated antigens  Click here for additional data file
Genes (158): DIP2A NUP155 CLMN CETN1 BBS2 SLC35A1 SUOX CTAG1A LENG8 CLIP1 NUP37 FCGRT ASTN2 PRSS16 PTP4A1 NUSAP1 SGTB DDX42 CPNE8 AIF1L DYRK1A DSCC1 STX2 PIP5K1A ELL ARMC5 AGRN WDR43 NMNAT1 CDC5L MAGEA11 CDH23 RABGGTB MARS1 ZNF318 SYTL3 FANCD2 MKLN1 CNGA1 NLRP2 FNIP2 SLC5A3 HSF2BP ORC3 MTMR8 MAGEA6 PROCR CAV1 ZNF292 TTN RHBDF2 ABL1 RCL1 P3H3 PATZ1 RHBDF1 MAGEA1 ABCC2 ICE2 JKAMP MYCBP2 SLC5A9 STIP1 NCKAP1 CCDC110 ABL2 SEMA4C MED24 UNC45A INPP5D KIF15 USP32 WDFY3 EXOC4 POLR2I DYNC2H1 HERC1 TRRAP SCARB2 TDRD7 CSE1L TBC1D2B TIMM50 GJA1 ALCAM NISCH USP9Y IKZF5 FHAD1 TYR C2orf69 THOC3 CAPN1 PTPN14 USP7 ALB ILF2 GOLGB1 DUSP2 ESYT2 DIP2B VPS18 AMBRA1 ANO6 USP6 USP19 CYP2E1 SLC33A2 CPM WARS1 CIAO2B EIF2B4 INTS5 CLCC1 PRPF8 TCOF1 PPIP5K2 EIF3L CUL1 CTAG1B SPG11 PSMA3 ITGAX RAN MCM7 RFTN2 USP9X DIP2C FTSJ3 NOP53 TSHZ1 ATP2B4 MACF1 ZMIZ1 MCM3 COL6A3 MGST3 HEPH CTAG2 FPR1 INPP4A UBE3B NAV2 PIGH LCAT JAK2 ITPR1 PSMD5 MAGEA3 ZNF565 SLC5A2 WDR81 PCSK2 KANK3 DSP ERRFI1 EHBP1L1 IRF1

Column: Table_1.xlsx-ALGGLLTPL_-_SCRAP_Screening-Gene
Genes (95): SLC26A4 P2RY4 PGC SYT14 AQP8 SHBG GPR78 COL6A3 IL2RA MPO ITGAV CLDN14 P3H3 OR5H6 SLCO2B1 SLC9A1 ART4 OR2K2 COL22A1 LPCAT4 NTSR2 KLHL21 LOXL2 UPK2 CCDC171 KLHL17 GLMN MRGPRD MUC16 CLDN12 GSG1L2 HEXB ARMC5 COL20A1 ZAN CNOT2 PIGU SLC39A13 SLC28A2 ITGA7 RPAP2 OS9 B3GAT3 AP3D1 LHFPL6 CHAD CLDN9 TIMM17A INTS7 SLC45A3 BTNL3 SLC10A5 TRPC4 ZDHHC22 SLCO1B1 SLC17A9 REEP3 NETO2 SLC47A2 IL17RE PTPRT TNKS2 R3HDML SHCBP1 CYP2R1 STRC KREMEN2 FGF21 GPBAR1 TMEM164 DENND1A WNT10B RHD DCSTAMP FAAP100 CLCN7 SLC6A7 SLC22A11 TMEM161A PDZK1IP1 CD302 CLDN3 SLC33A2 SMOC2 TSPAN18 KLHDC7B TIE1 PTGIS BPIFB3 MOSPD3 CRB2 C1orf159 G6PC3 TMEM238 DHX37

Column: Table_1.xlsx-SLLMWITQC_-_SCRAP_Screening-Gene
Genes (95): SLC13A2 MFSD12 LTN1 SCN9A URB1 CXCR6 NTRK1 ETF1 MON1A SAMD4A LRBA SLC16A14 KLHL18 ABCA4 KIRREL2 GPR84 URGCP MYO3A TRPC4AP CDH26 UGT1A1 TMEM119 ABCA7 PIGB PRKAA2 OXER1 JKAMP ZDHHC21 HERC1 NEMP2 ZNF683 CYP24A1 MKI67 ADCY2 CRNKL1 PIP4K2A C17orf113 ZSCAN18 ASIC4 KIRREL1 MYO5C SLC26A11 RHBDF2 OR10P1 C3orf52 KAT2B TTYH2 FAABTP SCN11A WDR43 SCN4A ADH1C NUP37 TBC1D12 WDR17 SKIC3 MMD2 CPXM2 SLITRK6 LMBRD1 SCN7A KL PTPRB NPC1 MGAT4A CLDN24 DET1 CSGALNACT1 KCNK12 ANAPC1 PHTF1 ADGRA2 TTC3 OR2K2 ABCC3 CEP85 SLC13A3 WFDC9 PTDSS1 ARMCX5 OR51B5 CYBB ZNF423 PLIN1 CEPT1 UPK1B PLPPR5 CD109 SRD5A3 NALCN OR51G1 SIMC1 OR10J1 ABCA1 PAPPA

Column: Table_1.xlsx-EVDPIGHLY_-_SCRAP_Screening-Gene
Genes (98): CUBN RBM6 ALCAM RAB3C SEZ6L ELOVL5 GPR156 PLA1A IMPG2 MAGEA1 FRY PTCH2 HUWE1 LSM11 MTR MYADML2 ADORA3 BLTP1 GET4 MAGEA9 FAF2 ATP10D DMAC1 DST SMUG1 CILP2 SUOX SPIDR LTN1 SLC22A17 BARHL1 A2ML1 ITGA5 INPP4B KRT2 MAGEA3 ERV3-1 PARS2 ZAN MYO5C EIF4EBP3 CPNE8 HORMAD2 SRCIN1 MAPK7 KIAA0825 FER1L5 HDAC4 DCHS2 ULK1 PDHA1 RGS14 KLHL40 JKAMP FRYL MAGEB18 MYCBP2 LAT2 SCAP SEMA4C PRDM16 DNAH1 MAGEA6 LCAT MICAL1 KLB KRT74 FYCO1 TSHZ1 ALK TTN SPATA31E1 ZNF484 CNGA2 MTUS2 CHD8 HSD17B12 FBXO41 HSDL1 KAZALD1 NSD2 ACSBG2 UBL7 GGNBP2 DLX1 PPFIA3 ADGRV1 KLHL36 MAGEE1 FAT2 OOSP4A SREBF1 USH2A LENG8 GDPD4 KCTD1 ZIC1 TMTC1

Column: Table_1.xlsx-FMNKFIYEI_-_SCRAP_Screening-Gene
Genes (95): SLC38A9 ARPC4 MCM4 COL6A3 PIGH UNC93B1 SIDT1 ADGRF3 SPATA18 L2HGDH SLCO1A2 ADAMTS16 CXCR5 OR2I1 LHX4 TUBGCP5 OR6F1 ORC3 PLXNB2 TBC1D32 IFT54 OR6X1 OFD1 KIT ACE2 GNL3L VPS13A SGK3 OR7G2 RPGR AREL1 ARHGAP25 MSH6 ZNF318 DNHD1 TEP1 PLXNB1 ZNF280D TNK2 FPR1 TAF1L EXOC5 ATG9A OR10S1 PTPN14 OR1A2 OR1I1 TDRD15 OR2G3 MCMBP OR2AP1 SLC26A11 ZNF566 GPRASP3 OR1D5 ITSN2 BMAL1 HLA-DOB SATB2 DNAJC16 AFP NR2E1 BEST1 OR6C68 TMEM67 INTS1 ZNF565 KISS1R TBC1D2B AAR2 OR6J1 OR9A4 EIF2B4 OR7E24 OR51B4 SACK1B HCN1 SLC44A3 QSER1 ALB FBXO31 OR1D2 SLC35E4 URGCP PCSK2 OR51B6 OR6N1 RMND1 AGAP2 NUP133 POLG2 OR1S1 ARHGAP22 NCKAP1 AFM
